Paper: PMC12087690
Source: Rummagene, which extracts columns of genes from supplementary tables. Genes are given as human symbols even where the study used another organism, and not in the table's order.

Column: CPT-117-1718-s001.pdf-118-Unnamed_0
Genes (11): AADAC CYP1A2 CYP2B6 CYP2C19 CYP2C8 CYP2D6 CYP3A4 EPHX1 FMO3 HSD11B1 UGT1A4
